Paper: PMC9291865
Source: Rummagene, which extracts columns of genes from supplementary tables. Genes are given as human symbols even where the study used another organism, and not in the table's order.

Column: ALZ-18-307-s003.xlsx-Alz_New_paper_hg19_gnomad_hg19-Gene_refGene
Caption: predictions made by multiple prediction methods are more likely to be reliable. 23 Table **S1**  Supporting Information  Click here for additional data file
Genes (9): FCHO1 NOTCH3 MUC16 PELI3 PIDD1 COX6A2 ABCA7 SNAP91 TTR

Column: ALZ-18-307-s002.xlsx-Shared_Rare_Variants_Filter-Gene_Symbol
Caption: Supporting Information  Click here for additional data file
Genes (303): SLC22A16 ARVCF ACSM5 ZBTB40 ZNF169 LTBP1 SIGLEC15 CSF2RA DENND4B UGT2B15 KATNIP COMT OR1D5 PBRM1 KIAA2013 DMRT3 HNRNPUL1 PTF1A SBF1 LAMA5 BPIFB2 NFRKB HABP2 FBLN5 PACSIN2 GUCY1A2 ZNF813 NAPEPLD CCDC136 HSD17B3 TRMT2B ANK1 SDS AFAP1L2 EPX THEM4 RPS6KA1 SCRN3 PLEKHH2 GDE1 DPP6 C2CD3 GNLY DDX20 ABCA7 NPR1 COMP RADIL WDR87 SERPINA5 REXO1 KIF7 ZSWIM9 TMEM59 GRIN3A BAIAP3 PABPC3 LRRC41 DALRD3 SYNGR3 TNIK PHC1 TTC29 GARIN5B TMPRSS5 MYORG MUC4 ULK1 GON4L CNGB1 DNAI2 DCTN1 R3HCC1L AHDC1 C1orf162 FBXO44 KCNT1 PPP4R3B CELSR3 ENOX1 CLPTM1L DCLK3 MLIP PSMD2 PCSK5 MMEL1 SLFN11 WNT2 SETD1B GLG1 ITSN1 PLOD1 ASB10 PER2 DNAH1 PRAMEF6 PSRC1 MIER2 GPATCH3 ODAD2 BAG4 FOXS1 VPS41 JAK3 CDH11 MMP28 DMXL2 TRIM28 NARS1 AEBP1 MYLK3 PTPRU ACP2 LONP1 MYBBP1A ZNF85 TNFRSF19 MAP3K13 PRKDC ANO2 SREBF1 LAG3 RMND1 MLYCD PELI3 HSD17B4 TAF1C KIF1C FRMD3 ACP6 NOTCH2 ADAMTS8 SLITRK1 LRP1B ABCC2 C11orf65 EXOC3L1 ZNF83 LCE2A ZYG11A HRC NOX4 UFD1 NOTCH3 SALL4 DNAH17 HS1BP3 GP2 ZNF431 BOD1 PI16 ZNF440 GRIPAP1 TNFAIP2 MYO18B TMEM176B SUPT20HL1 POTEF ESS2 SCTR LTAP1 SLC1A7 GXYLT1 GPX4 EXO1 MARVELD2 ATP8B3 ABCC1 VWA2 PLEKHA1 PLPBP FHAD1 HSH2D RBPJL TECTA SACM1L ZNF212 ZNF467 CDK14 DOP1A EFHC1 NAA35 KRTAP29-1 MEX3D GALNT14 IPO11 GLIS3 TENT5B SLF2 ARHGEF4 BRME1 ICAM2 IFT46 FCHO1 MCEE MYO3A NHLRC3 ASB2 CFAP74 SIGLEC6 ZNF91 SPEN OR6S1 PSPC1 RIOX2 SNAP91 ECD FRMPD2 ANKZF1 GPAA1 DNAH3 EXOC3L4 PPP6R3 WDR19 NECTIN4 KASH5 F5 ARHGEF16 KBTBD12 CASKIN1 PCNT ALG2 LLGL2 ZNF75D CCDC82 GPRC6A STRIP2 SMYD4 ARL10 C10orf71 MRNIP OR13A1 TIMM44 SULT1C2 PLEKHG4 GOLM2 KRTAP5-5 DDX51 ADAMTSL3 FANCI ZNF397 TSR3 DNAH5 AHCYL2 FOXD4L1 CLEC10A TCHH HCN4 OMA1 TYK2 TMEM221 AHNAK2 CTH MLH3 KCNU1 CUL7 ANKRD34B FASTKD4 MTUS1 POLG MROH9 SETX ZNF460 RGS3 TTR ZNF318 SPPL2B CDYL MSH4 MUC16 KAT6A SLC22A10 SPTBN1 FANCD2 BCHE SLC27A3 TMEM41A ELOVL4 BSN EVC2 SH3TC1 CLPB ZNF728 ATM CEP85 TPRA1 ZNF610 ZNF90 MCM3 KRTAP13-4 LRP2 TMEM126A DGKH CLEC16A ZNF107 RNF26 GEMIN4 UMOD ANKRD36 ZNF524 PIDD1 CSF1 COL6A2

Column: ALZ-18-307-s002.xlsx-Predicted_Deleterious_Filter-Gene_Symbol
Caption: Supporting Information  Click here for additional data file
Genes (293): PI16 SLC27A3 SNAP91 MEX3D SLC22A10 SPPL2B RIOX2 ZNF107 SLITRK1 MCEE DGKH HSH2D NPR1 ZSWIM9 DOP1A MYO18B ACP2 SUPT20HL1 R3HCC1L PRAMEF6 CCDC136 MAP3K13 FANCI MYO3A DNAI2 PCNT SCTR PCSK5 VWA2 IPO11 TRIM28 UFD1 EXO1 HRC MCM3 TMPRSS5 BAIAP3 MYLK3 FHAD1 PTPRU LRP1B SMYD4 ICAM2 GPAA1 PTF1A NOTCH3 SYNGR3 PLEKHG4 PSRC1 MLIP REXO1 KCNT1 GRIN3A ANKZF1 ZNF431 TIMM44 WDR87 CEP85 ECD OR6S1 MSH4 TCHH AHDC1 DALRD3 SLC22A16 DDX20 KBTBD12 GXYLT1 TNIK TTR PSPC1 BCHE ATP8B3 ARHGEF16 ABCC2 ARVCF WNT2 RPS6KA1 ATM MROH9 TENT5B GRIPAP1 ZNF467 EFHC1 TYK2 GPX4 TRMT2B NECTIN4 SCRN3 CCDC82 CLEC16A PBRM1 ADAMTS8 LRRC41 ALG2 ESS2 MLH3 EXOC3L4 ANKRD36 KRTAP29-1 CDK14 NOX4 ZNF169 GLG1 ABCA7 NFRKB CLPB AHNAK2 ZNF75D ZNF397 CASKIN1 PLOD1 ZYG11A ELOVL4 DNAH3 HSD17B3 MYBBP1A BAG4 FBLN5 DPP6 CNGB1 PLPBP CUL7 TECTA TMEM41A PLEKHH2 TSR3 DNAH5 SETD1B C2CD3 KATNIP KCNU1 KIAA2013 SPEN HS1BP3 ACP6 DMXL2 HSD17B4 PELI3 PHC1 LTAP1 C1orf162 LCE2A LLGL2 LAMA5 TMEM59 SLF2 JAK3 DENND4B TNFRSF19 MRNIP SERPINA5 EVC2 GALNT14 ZNF460 ZNF524 FBXO44 ABCC1 KIF7 LAG3 CSF1 RMND1 ARHGEF4 SLFN11 ZNF610 ANO2 GDE1 MUC4 CDYL BSN AFAP1L2 ZBTB40 OR1D5 GOLM2 WDR19 LONP1 OR13A1 CDH11 ACSM5 VPS41 POLG ULK1 MTUS1 GARIN5B GON4L ZNF212 SLC1A7 DCTN1 SALL4 GUCY1A2 SIGLEC15 FRMPD2 DCLK3 RBPJL MYORG KAT6A AEBP1 COL6A2 SULT1C2 ZNF813 MMP28 PLEKHA1 DDX51 FRMD3 FCHO1 PACSIN2 SBF1 NARS1 TTC29 DNAH17 RGS3 SH3TC1 UMOD CTH LTBP1 ZNF318 ADAMTSL3 AHCYL2 FOXD4L1 GLIS3 ANK1 FOXS1 TNFAIP2 CELSR3 ASB2 HNRNPUL1 CSF2RA RNF26 SPTBN1 NAA35 KRTAP13-4 CFAP74 FASTKD4 PABPC3 MUC16 ZNF440 GEMIN4 EPX ZNF85 ZNF83 ANKRD34B TMEM176B C11orf65 IFT46 PIDD1 EXOC3L1 ZNF90 TMEM221 TMEM126A DMRT3 F5 SACM1L MMEL1 BOD1 CLEC10A POTEF BPIFB2 FANCD2 ZNF728 ODAD2 RADIL COMT KRTAP5-5 UGT2B15 SIGLEC6 SREBF1 ENOX1 ASB10 ITSN1 NAPEPLD ARL10 NHLRC3 COMP SDS GPATCH3 PSMD2 OMA1 CLPTM1L TPRA1 HABP2 GPRC6A PER2 NOTCH2 GP2 TAF1C STRIP2 DNAH1 PPP6R3 GNLY KASH5 KIF1C PPP4R3B MIER2

Column: ALZ-18-307-s002.xlsx-Biological_Context_Filter-Gene_Symbol
Caption: Supporting Information  Click here for additional data file
Genes (89): REXO1 CLEC16A AHDC1 ULK1 CLPB RIOX2 SPPL2B SPTBN1 TRIM28 TMEM59 MCM3 TYK2 NPR1 RBPJL LRP1B BOD1 ACP6 PSRC1 ASB2 PELI3 FANCD2 SYNGR3 ICAM2 GNLY CSF1 LLGL2 HABP2 FANCI DNAH5 CDH11 NARS1 MYBBP1A PHC1 CCDC82 TCHH HSD17B4 TNFAIP2 ITSN1 ABCA7 ARVCF PBRM1 GLG1 GOLM2 ASB10 ZNF431 MCEE BSN CUL7 PCNT ACP2 LONP1 VPS41 GLIS3 AFAP1L2 MUC16 DNAH1 SREBF1 RGS3 TMEM176B ANKZF1 SERPINA5 NOTCH2 FCHO1 NOTCH3 PSMD2 RPS6KA1 LTBP1 VWA2 GPX4 FOXS1 WNT2 SCTR LAMA5 STRIP2 PIDD1 TPRA1 PABPC3 ZNF107 UFD1 TTR DCTN1 ATM SNAP91 FBXO44 ECD DDX20 GRIPAP1 SMYD4 NOX4
